Paper: PMC4123851
Source: Rummagene, which extracts columns of genes from supplementary tables. Genes are given as human symbols even where the study used another organism, and not in the table's order.

Column: v1.xml-Table_1-Gene
Genes (7): ASXL1, DNMT3A, KMT2A, SF3B1, SRSF2, TET2, U2AF1
